Paper: PMC12031785
Source: Rummagene, which extracts columns of genes from supplementary tables. Genes are given as human symbols even where the study used another organism, and not in the table's order.

Column: 277_2025_6335_MOESM3_ESM.xlsx-The_details_of_NGS_Panel-Gene
Genes (261): SGK1, PAX5, H1-2, ID3, KRAS, BCORL1, ATG2B, DTX1, EPHA7, NOTCH3, HNRNPK, CHD2, JAK2, NT5C2, EED, XPO1, POT1, CUX1, GATA2, ZRSR2, PRKD2, CCR4, ITPKB, B2M, BIRC3, FBXW7, NFE2, SMC3, KMT2B, GNAS, STAT5B, CEBPA, DIS3, NRAS, KMT2D, MTOR, BTK, EBF1, VAV1, PIK3CD, FLT3, SAMHD1, CDKN2A, PRPS1, MYCN, TRAF3, MEF2B, BPGM, MED12, FAT1, NOTCH1, HRAS, NF1, EGR1, FOXO1, ZFP36L1, KLF2, TENT5C, GATA1, PHF6, TET1, H1-4, SF1, CD79A, SF3B1, SETDB1, TPMT, NFKBIA, CCND3, UBR5, LCOR, PRKDC, RASA2, CXCR4, RPL10, BLM, BTG2, KDM6A, BRCA1, MYD88, ETV6, IKZF2, WT1, MAP2K1, BTG1, ATM, H1-3, TP53, RAD21, IL7R, BCL2, USP7, CBL, ABCB1, APC, BCL7A, DNMT3B, HAX1, KLHL6, ARID1B, CCND1, EPOR, SOCS1, TCF3, SMO, CDC50A, FYN, IKZF1, CD28, ETNK1, CBLC, DKC1, IKZF3, ELANE, CYLD, GFI1, CNOT3, KRT20, STAG2, IDH1, PIGA, PRDM1, CHD8, TMSB4X, VHL, EP300, SMARCA4, PDGFRB, NSD2, CARD11, HLA-C, MPL, CRLF2, CDKN1B, PALB2, DNMT3A, PSMB5, SUZ12, ASXL1, LTB, U2AF1, CDKN2B, FBXO11, TERT, CTCF, CIITA, ZNF292, EGLN1, MYC, CD79B, SPEN, SETD2, GAB2, FAS, ATRX, HLA-A, ARID5B, MFHAS1, GSKIP, SMC1A, PTPRD, BRCA2, ZBTB7A, HLA-DMB, RELN, ZMYM3, JAK3, PIK3R1, EGFR, ZAP70, TNFAIP3, IRF2BP2, CREBBP, CALR, GNAI3, ABL1, PDS5B, RUNX1, BCL10, DDX41, CBLB, P2RY8, RHOA, SYK, CSMD1, SUFU, PPM1D, JAK1, MYOM2, DNM2, ANKRD26, UBE2A, TET2, KMT2C, JUNB, BACH2, ASXL2, CDKN2C, PTEN, PTPN1, BCOR, GATA3, ARID1A, CDC25C, IRF4, TAL1, SETD1B, KMT2A, IDH2, HUWE1, SRSF2, PRF1, CDKN1A, LYN, CD58, BRAF, MAX, PRKCB, HVCN1, NOTCH2, IGLL5, CSNK1A1, PLCG1, KIT, NFKBIE, STAT3, ARID2, TOX, TNFRSF14, PDGFRA, CSF3R, MAPK1, XBP1, FAT4, BCL6, TBL1XR1, PIK3CA, PIM1, BRIP1, NPM1, GNB1, SBDS, DUSP2, FGFR3, SP140, CSF1R, LMO2, RB1, MCL1, STAT6, IRF8, EZH2, PLCG2, NOTCH4, RBBP6, DDX3X, PIM2, H1-5, SH2B3, PRPF8, SRP72
